Paper: PMC12061625
Gene lists read by software from the paper's tables and supplementary files (Rummagene). Names were converted to human gene symbols, whatever the organism studied; row order is not kept.

Column: CUP-52-414.nxml-TABLE_1-Gene
Genes (11): PTPN11, FLCN, LZTR1, APC, EGFR, TP53, CRKL, BRCA2, FANCB, ARID2, TERT
